Paper: PMC9376973
Source: Rummagene, which extracts columns of genes from supplementary tables. Genes are given as human symbols even where the study used another organism, and not in the table's order.

Column: CTM2-12-e971-s001.xlsx-Table_S2-Unnamed_1
Caption: 3 , 4 In this study, we developed and performed a novel pipeline (Figures **S1**)  Table S1 The integration structures of Ca Ski validated by nanopore sequencingTable S2 The 24 recurrent integration genes of new HPV samplesTable S3 Dataset of HPV integration eventsTable S4 Dataset of HBV integration eventsTable S5 Dataset of EBV integration eventsTable S6 The common integration genes shared by HPV, HBV and EBVTable S7 The virus capture sequencing data source of dsDNA viruses (soft‐clip reads ≥3)Table S8 HPV Integration breakpoints per sample at each locusTable S9 HBV Integration breakpoints per sample at each locusTable S10 EBV Integration breakpoints per sample at each locusTable S11 HPV breakpoints confirmed by PCR amplification and Sanger sequencingTable S12 Characteristics of HPV infections women without cervical disease  Click here for additional data file
Genes (16): TP63, FZD1, YAP1, MACROD2, LY86, FHIT, CWH43, RREB1, P3H2, MAGI1, GLI2, CASP4, LRP1B, ERBB2, PROS1, DIAPH2

Column: CTM2-12-e971-s001.xlsx-Table_S6-Table_S6_The_common_integration_genes_shared_by_HPV_HBV_and_EBV
Genes (13): PROS1, NRXN3, HCN1, KCNJ3, TMEM132B, BRINP1, SEMA3A, COG5, NPBWR1, E2F7, PRKN, UBE2H, METRNL
